Gene lists read by software from the paper's tables and supplementary files (Rummagene). Names were converted to human gene symbols, whatever the organism studied; row order is not kept.

Genes (12): AKT1, CDKN2A, PIK3CA, ERBB2, CCNE1, FGFR2, RB1, TSC1, MTOR, PTEN, KRAS, TSC2
Column: oncotarget-08-55582.nxml--Gene
Caption: (N = 2) had clinical benefit from treatment (defined as TTP ratio response) (Table **3**)  Genetic aberrations and responseKRASPIK3CAMAPKCDKN2APTENERBB2TSC1AKTCCNE1RB1TSC2MTORFGFR2

Paper: PMC5589684
